Paper: PMC12066244 (part 8 of 11)
Gene lists read by software from the paper's tables and supplementary files (Rummagene). Names were converted to human gene symbols, whatever the organism studied; row order is not kept.

Column: FSN3-13-e70239-s001.xlsx-2-Unnamed_347
Genes (21): ADD1, ADH7, ADRB3, AGT, ALDH1A2, CCNA2, CYP2A7, ERO1B, GSTO1, GZMM, HADHB, HMOX1, KNCN, MC1R, PPCDC, PSMC6, RAC3, STAT5B, TAS2R16, TOP2A, TTR

Column: FSN3-13-e70239-s001.xlsx-2-Unnamed_348
Genes (22): ACOT4, APOM, BCO1, BSX, CCN2, CELA3A, CNBD2, DPP8, FOXD3, FOXO1, GUSB, H1-4, HAX1, HNRNPR, LYN, MASP1, METTL27, NAGS, PNPLA3, RASD2, RBKS, SLC39A2

Column: FSN3-13-e70239-s001.xlsx-2-Unnamed_349
Genes (22): AASS, ACTL6B, AR, CA2, CABP5, CCKAR, CPED1, DECR1, GOT1, HOXD1, MRPL20, OXCT1, PRSS1, PSMA6, PSMC4, RFPL3, RORA, SEC61A1, SLC25A1, SLC2A1, TMPRSS12, TYSND1

Column: FSN3-13-e70239-s001.xlsx-2-Unnamed_350
Genes (22): BCHE, CCNA1, CDK18, CLEC12A, CYP2B6, F7, FOXN2, GPR119, HSP90AA1, KCNK2, MAPK1, MAPT, MCF2, MLH3, MRPS31, NHERF4, PPIB, PRSS54, S1PR2, TAAR6, TP53, TRIM49C

Column: FSN3-13-e70239-s001.xlsx-2-Unnamed_351
Genes (21): A2M, AAK1, AKR1B15, CCND3, CCR8, CYB5R4, FAP, GLRA1, IRAK3, KAZN, KLK2, LMNA, MAPK3, NEK2, NKTR, PRSS21, RAB2A, RAB5A, TRIO, WNT2B, ZCCHC14

Column: FSN3-13-e70239-s001.xlsx-2-Unnamed_352
Genes (20): BANF1, BCAT1, CHAF1B, CRP, CXCL8, CXCR1, CXCR4, EI24, F12, FKTN, MYL5, PIGG, PTGS1, REXO2, SAG, STOML3, TMPRSS11D, TSTD1, TTC12, UCP3

Column: FSN3-13-e70239-s001.xlsx-2-Unnamed_353
Genes (21): ADCY5, AKAP3, ASNSD1, CYP3A4, DNMT3A, DRD5, F2, GAPDH, GFM1, GSTA1, KIF2B, KIF6, MSANTD1, PAPOLA, PDGFRA, PLIN1, PSAT1, RAB3GAP1, RPL13A, TOP2A, ZNF232

Column: FSN3-13-e70239-s001.xlsx-2-Unnamed_354
Genes (20): APOA2, C9orf152, COPS2, EBF3, EPHA4, EPHB1, EVI2B, GAD1, GCLC, GLIPR2, GZMB, H2AC18, HMGCR, MSX2, NAT8, NOS2, RHOBTB2, SEC61A2, SEMA3G, VAPA

Column: FSN3-13-e70239-s001.xlsx-2-Unnamed_355
Genes (20): ANKRD29, AQP9, CCL2, CTSC, CYP7A1, DDX60L, DUSP26, ECHDC1, KRT2, LYZ, MMP9, MRO, NR5A1, OAF, PPP1R9A, PTGER4, SEC61B, SIRT7, SLCO5A1, TP53

Column: FSN3-13-e70239-s001.xlsx-2-Unnamed_356
Genes (21): ACTR1B, ALDH5A1, AQP7, BCL2L1, COPG1, EFCAB3, FA2H, FADS1, IL1B, MED29, NGF, NMNAT2, OSGEP, PRKCG, RAC1, RAD51B, RPS6KB1, RRAGA, SLC3A2, TBXA2R, VAPB

Column: FSN3-13-e70239-s001.xlsx-2-Unnamed_357
Genes (21): ALB, CDC6, CTH, ELP1, EXOSC7, GPX1, HDC, KRT19, LYZ, MGAM, MIOX, NTSR1, OXTR, PSMB1, RARA, RASGRP1, RPS12, SPTLC2, TAS2R5, TRPV1, ZWILCH

Column: FSN3-13-e70239-s001.xlsx-2-Unnamed_358
Genes (20): ADCY1, AXL, BMP15, DECR1, GCK, GEN1, GLB1L, GSK3B, KLK1, MAP3K5, MYO5A, NCOR1, OGFOD2, PIK3AP1, PPIE, PRSS48, SMAD3, SNRPA, SOX9, THBS1

Column: FSN3-13-e70239-s001.xlsx-2-Unnamed_359
Genes (21): ATAD2B, BCHE, CD1E, CHRM1, CNDP2, CPS1, EEF2, FH, FOS, FUCA2, JMJD7-PLA2G4B, KCNK17, LRTOMT, MC1R, MED15, PNKP, PSMA6, PSMB11, PTEN, SLC22A4, SLC2A1

Column: FSN3-13-e70239-s001.xlsx-2-Unnamed_360
Genes (20): ACTR1B, CLOCK, CORIN, CSF2RA, EEF1E1, EEPD1, EP300, ERBB3, FLT3, GPX4, H1-2, INSIG1, MASP1, MLH1, NAALADL1, PRMT7, PSMD3, SCG5, SLC27A5, UBB

Column: FSN3-13-e70239-s001.xlsx-2-Unnamed_361
Genes (19): ADCY2, ATP4A, B2M, CCDC170, CMA1, EPM2A, GANC, GNAI3, GPX6, KAT5, MST1, MT-ND4L, PSMD13, PSME1, SLC2A2, SP140L, TMEM37, TNF, UHMK1

Column: FSN3-13-e70239-s001.xlsx-2-Unnamed_362
Genes (18): ACSL5, ADRB1, ALPP, C5, CAMK4, CXCR4, DOK3, FCGR3A, GOLGA2, H2BC1, HP, LTBR, MAGI3, MT-CYB, PF4, SGK1, SLC22A1, WNK3

Column: FSN3-13-e70239-s001.xlsx-2-Unnamed_363
Genes (19): ADCY10, BBC3, BMP10, CDC42BPG, CRP, DKK1, EFTUD2, FLT4, G0S2, GMPR, GPLD1, HAS2, KCTD9, KHDC4, OPN1MW2, ROCK2, RPS27A, SLC12A2, SPHK1

Column: FSN3-13-e70239-s001.xlsx-2-Unnamed_364
Genes (19): CA3, CCR2, CDC42BPA, CLCN3, CPSF2, DUSP18, FOXI1, GGCT, GSN, KLHL5, PIK3CA, PLK1, PPARG, PQBP1, PTPN11, RANBP6, SAMHD1, SDC4, TSPAN3

Column: FSN3-13-e70239-s001.xlsx-2-Unnamed_365
Genes (19): A1BG, ACMSD, ALKBH3, CAMK1G, CDC14A, CRYGA, CTRB2, CTSE, FN1, GDF1, GNG2, HTRA2, KAT2B, PCSK1, PGM3, PLA2G2E, PPARD, PRSS58, TP53

Column: FSN3-13-e70239-s001.xlsx-2-Unnamed_366
Genes (19): ABL1, CBR1, CNDP2, ERCC1, H4C3, HTR3A, ICAM1, IRAK4, PCSK4, PLCB2, PNPLA2, POGLUT2, PRSS38, SLC10A1, SLC2A12, TRPM8, TUBB2A, VIL1, ZDHHC18

Column: FSN3-13-e70239-s001.xlsx-2-Unnamed_367
Genes (19): ADAMTS18, ARL9, BMP5, CERS5, COL3A1, DNMT3B, EID1, EPHA1, KLHL9, NFYB, PLA2G4E, PRSS21, PSMD3, PTGS2, RPS6, RTCA, SOX2, UBA2, UROC1

Column: FSN3-13-e70239-s001.xlsx-2-Unnamed_368
Genes (19): ANPEP, ATRX, B4GALNT2, CSNK2A1, ELAVL4, ERAP2, HHIPL2, ITIH4, KAT7, LGALS9, MGAM, MRPL22, PSMA7, RAI14, SLC13A4, SLC2A4, TRMT9B, ZBTB42, ZNF705D

Column: FSN3-13-e70239-s001.xlsx-2-Unnamed_369
Genes (18): DSP, INSR, IRAK1, ITGAM, JUN, LIPC, MC3R, NKX6-3, PCDHB2, PMM2, SCD, SHMT2, SLC1A1, SLC38A11, SRPX2, SVIL, TKTL2, UBA5

Column: FSN3-13-e70239-s001.xlsx-2-Unnamed_370
Genes (19): AGBL3, AGR2, CD2BP2, CDH6, CPO, DHRS7C, DIAPH3, FLT3, GFOD2, GRIN2D, GSR, HRH4, HTR7, KLHL27, KLK11, MAN1A1, PHGDH, PSME4, RGL1

Column: FSN3-13-e70239-s001.xlsx-2-Unnamed_371
Genes (19): AXIN1, CYP2A7, DHRS7B, ELK4, GPSM1, LRP1, MAP3K1, MAP3K5, MAPK13, PI15, PRKD1, PSMA3, RARS1, SLC39A3, SREBF1, STAU1, TAS2R10, TEKT4, YARS1

Column: FSN3-13-e70239-s001.xlsx-2-Unnamed_372
Genes (19): AOX1, ASPG, CHIT1, CYP51A1, DSC2, FABP4, FOSL2, HSD17B4, ILKAP, IVNS1ABP, LYN, P2RX2, PLA2G2C, PLK3, PPP3CB, PRSS3, TMEM245, TNFRSF21, TTLL5

Column: FSN3-13-e70239-s001.xlsx-2-Unnamed_373
Genes (19): ABCB5, AGTR2, CALM2, ERVW-1, FOXO1, GAB1, GIPR, GOLPH3, GTF2B, HMGCS1, HPR, LDHAL6B, LIF, MSX2, PENK, SH3BP2, TMPRSS3, TRMT1L, TUBB8B

Column: FSN3-13-e70239-s001.xlsx-2-Unnamed_374
Genes (19): CELA1, CHCT1, EIF3A, EPO, GPD2, HADHB, HDAC3, HMGCS2, KLK12, PLA2G12A, PPP2R5C, PYGL, SLC26A11, SPG21, STX1A, TLNRD1, TRMT61B, WDR36, ZNF468

Column: FSN3-13-e70239-s001.xlsx-2-Unnamed_375
Genes (19): ACOT8, AVIL, CA3, ERO1B, ESPL1, FASN, FDPS, FMNL3, FOXP3, GPX8, NAGS, PDHA1, PLA2G4D, POTEJ, PRDM10, RGS7, ROR1, RPS6KA2, XPNPEP3

Column: FSN3-13-e70239-s001.xlsx-2-Unnamed_376
Genes (19): ATP6V1C1, AURKA, CNTF, ECEL1, EIF4EBP2, FKBP1C, GZMB, KCNA1, MBL2, MMGT1, MYO1D, NRIP3, PEPD, PFKFB4, PTGDR, RARS1, SPAG9, SULT1E1, UCKL1

Column: FSN3-13-e70239-s001.xlsx-2-Unnamed_377
Genes (18): ACADSB, ADAM19, ALAS2, ARF4, CCNF, CD44, DBH, DPP4, MAPK3, MAPK4, MRPS16, NME8, PLAU, PRSS58, PSMD1, SEC61A2, TAB1, ZNF280A

Column: FSN3-13-e70239-s001.xlsx-2-Unnamed_378
Genes (19): ABCB4, ACAD9, ANO6, BOK, CR1L, GBX2, HYAL1, MED14, METTL21C, MSX1, PAM, PSMD12, RXFP4, SEMG1, SIGLEC12, SLC20A2, TMPRSS2, UGT1A3, UQCRC2

Column: FSN3-13-e70239-s001.xlsx-2-Unnamed_379
Genes (19): CHAC1, FEN1, GRIN3A, H4C6, HSPA1L, KALRN, KCNA1, KCNAB2, LAMB1, LASP1, LIPA, MRPL39, NAT9, PRSS36, RASGEF1B, RNF135, SCARB1, SERPINC1, TTBK2

Column: FSN3-13-e70239-s001.xlsx-2-Unnamed_380
Genes (18): ACKR3, ARL5B, CYP11B1, DUSP29, G6PD, GCSH, GMPS, KLK11, NAA11, NR3C1, PPP3CA, PSMB1, PSMC3IP, RPL23A, SRSF7, TSC22D2, UNG, ZNF260

Column: FSN3-13-e70239-s001.xlsx-2-Unnamed_381
Genes (18): CD209, CDO1, FLT1, GRN, GSR, GZMK, H2BW1, HPS3, MED30, PPP5C, PRKAG1, PSMB11, SHC1, SLC25A20, SUB1, TMPRSS12, UBA3, YY1

Column: FSN3-13-e70239-s001.xlsx-2-Unnamed_382
Genes (19): C10orf90, C12orf75, CFB, DARS1, EXOC7, GSN, HAGH, LPCAT1, MED9, MEP1B, OPN1SW, PDGFRA, PLOD1, PPIC, SPEG, ST14, STARD5, SYMPK, TRIM23

Column: FSN3-13-e70239-s001.xlsx-2-Unnamed_383
Genes (18): ALPP, CXCL9, DLX1, ELAVL1, FOXG1, HOXA5, HSPA1A, MT-ND3, PHYH, PLIN1, PRSS3, PRSS54, QDPR, SLC25A12, SYT4, TALDO1, UBB, UBQLNL

Column: FSN3-13-e70239-s001.xlsx-2-Unnamed_384
Genes (18): ABCA1, APOA4, ARHGEF25, ARL5A, C19orf33, CPTP, DHRS4, EPHB1, H3-3B, KIF5A, NOS2, PRDM10, PSAT1, PSMD13, SELENOF, SIAH2, TLL1, ZNF287

Column: FSN3-13-e70239-s001.xlsx-2-Unnamed_385
Genes (17): ACOT11, ATF6, CA3, CCL2, CELA1, DNTT, E2F4, ENTPD5, GZMA, H2BC13, HEBP1, HSDL2, MINPP1, PAH, SEC61A2, SLC25A39, TSC1

Column: FSN3-13-e70239-s001.xlsx-2-Unnamed_386
Genes (18): BAMBI, CHKB, CPA4, GDF6, GSR, HTR3D, LYZ, MFAP4, PNMA2, PSMB1, PSMD14, PTGS1, RAC3, RPS27A, SELE, TOMM20, TRIM61, UGT1A8

Column: FSN3-13-e70239-s001.xlsx-2-Unnamed_387
Genes (18): AVPR1A, BMP1, C3AR1, C4BPB, CTSE, EPHB2, GGCT, GLUD2, MAP2K6, MERTK, MINPP1, OCLN, PCDH17, PLA2G12B, PTPRZ1, RAB33A, TUBA3C, ZNF284

Column: FSN3-13-e70239-s001.xlsx-2-Unnamed_388
Genes (18): AHSA1, CCND1, CD4, COG1, F2, F7, FBXO5, HBB, MED31, NMNAT1, POLA1, PSMA1, PSMB11, RSPO4, RXFP4, SLC11A1, TSSK1B, UBE2C

Column: FSN3-13-e70239-s001.xlsx-2-Unnamed_389
Genes (18): ACR, ACSS1, ALDH9A1, APOE, ATF7-NPFF, C11orf52, CERS4, CHIT1, DARS1, EDF1, EPRS1, GOT1, GSK3B, MYO10, PACSIN2, SDHA, TRIM48, TRIP13

Column: FSN3-13-e70239-s001.xlsx-2-Unnamed_390
Genes (18): ACKR3, CBL, CCNC, CTSS, CXCL8, GLUD1, GRM5, HSD17B13, IDH2, MAPK12, MARK4, NEK1, NGF, PGM2L1, TRIM74, UBB, VIL1, VTI1A

Column: FSN3-13-e70239-s001.xlsx-2-Unnamed_391
Genes (17): ACO1, CARD16, CARMIL2, CSNK1G1, DCLRE1B, EIF4A1, GZMK, HSPA14, MUS81, PCDHB4, PDSS1, PITRM1, POTEF, PTGDR2, SHC1, TMC3, YARS1

Column: FSN3-13-e70239-s001.xlsx-2-Unnamed_392
Genes (17): CETN1, DECR1, FOSL1, GPX6, KLK2, MT-ND5, PCSK9, PEPD, PLB1, PPID, PSMA7, REV3L, RPL18, SPRED2, STX11, TNRC6A, WDFY2

Column: FSN3-13-e70239-s001.xlsx-2-Unnamed_393
Genes (18): ANXA2, CLRN1, DHRS1, ERN2, ETF1, IFNB1, KLK10, LACTB, LRRC4, MED13L, MPO, NMUR1, NRAS, PSMD8, PTPN3, RPS27A, TREM1, TRIM68

Column: FSN3-13-e70239-s001.xlsx-2-Unnamed_394
Genes (18): ACO1, ADRB1, ASIC1, B2M, BNIP2, CFB, ERCC2, FKBP6, GAPDH, GGCT, GPR83, HMGN1, NAPSA, NOCT, PLAGL2, PSME4, RETSAT, UGT1A9

Column: FSN3-13-e70239-s001.xlsx-2-Unnamed_395
Genes (18): ADCY6, ARHGEF7, CHRFAM7A, FGF6, KRT71, LIPJ, MASP1, OC90, PANK1, PCDHA5, POU4F1, PSKH2, PSMD13, SEMA3F, SLC22A7, SLC6A5, TPSAB1, UBE2J1

Column: FSN3-13-e70239-s001.xlsx-2-Unnamed_396
Genes (18): CHEK2, DCAF6, DENR, DPYSL3, EBF1, EFNB1, FAM3B, FOXC2, HBB, KCNAB1, MAGOH, MED25, MLNR, PFKP, RIPK4, SGK1, TBXAS1, YIPF5

Column: FSN3-13-e70239-s001.xlsx-2-Unnamed_397
Genes (18): CPA2, CRP, ENAH, GLP1R, HIBCH, KTI12, LRP2, M6PR, MCEE, METTL21C, MRPL24, NEDD8-MDP1, NR1I2, PMVK, PRPF38A, RGS10, TOP2A, TULP3

Column: FSN3-13-e70239-s001.xlsx-2-Unnamed_398
Genes (18): ACR, AGT, AVIL, CALM2, CRY1, DUT, ENPEP, MBOAT4, OSGEPL1, OVCH1, PHGDH, PMPCB, PRKCA, STAU1, STK38, TRIM10, ZDHHC11B, ZFP64

Column: FSN3-13-e70239-s001.xlsx-2-Unnamed_399
Genes (17): ATP4B, EIF2S2, GABRE, GIPR, GPC4, GPR21, GPR37L1, GPX1, HBEGF, IRF2, LIPN, MINPP1, NDUFAF5, OXGR1, PSMC1, TNC, TSC2

Column: FSN3-13-e70239-s001.xlsx-2-Unnamed_400
Genes (18): ABL2, CDCA5, CPB2, CSTF2T, DARS1, HDAC2, ICAM1, MYO5B, ODC1, PGM1, PLA2G10, PRKG2, RFPL1, RGS20, RIPK1, SEMA4F, VIL1, ZFP14

Column: FSN3-13-e70239-s001.xlsx-2-Unnamed_401
Genes (18): ARFGEF3, CALM1, CES2, CHGA, ERBB4, GLUL, HMOX1, IYD, P2RY4, PPIH, PRSS21, PSME2, SEMA4G, STX4, TMPRSS15, TXNDC8, UBQLN3, VILL

Column: FSN3-13-e70239-s001.xlsx-2-Unnamed_402
Genes (18): ACO1, CD2AP, COG2, CRYAA, DYNLT2B, ETFDH, FGFR1, GRIK2, HEMK2, MAGT1, MAP2K2, MGAM, MRPL2, NSF, PGM2, PPIL3, TCEA3, TXNDC9

Column: FSN3-13-e70239-s001.xlsx-2-Unnamed_403
Genes (17): ACTA1, BMP4, DVL1, FOXD4, GFOD1, GPR151, HDAC3, MED19, NUDT6, PRSS8, PSEN1, PSMD12, SGK1, TMEM86B, TOP1MT, TUBB4A, VIP

Column: FSN3-13-e70239-s001.xlsx-2-Unnamed_404
Genes (15): EGFLAM, FOXC1, HMOX1, HTR1A, MT-ND5, NDUFV1, POLG, PPIA, PRMT1, PSTPIP2, PTGS2, RELB, UCKL1, UTP11, VAT1

Column: FSN3-13-e70239-s001.xlsx-2-Unnamed_405
Genes (16): ACR, APEX1, ARL9, ATF3, CCN2, CXCL1, EPX, GTPBP6, HOXB8, IL3, MORC4, OPRL1, PDIA2, PSMA7, SLC2A4, TNF

Column: FSN3-13-e70239-s001.xlsx-2-Unnamed_406
Genes (17): ABCB4, AGTR2, BCL2A1, CETP, ELAVL4, GCNT4, MTREX, NMUR1, PLA2G6, PRL, PSMD10, SLC30A8, TMPRSS15, UAP1L1, UBE3C, UBQLN1, ZNF620

Column: FSN3-13-e70239-s001.xlsx-2-Unnamed_407
Genes (17): ACO1, ANO6, ARF4, ARRDC2, CDK19, CYCS, DHRS2, PCDH10, PDGFRB, PHACTR2, PRPS1, PSME4, RGS21, RHO, SIGLEC7, SNAI1, TLR2

Column: FSN3-13-e70239-s001.xlsx-2-Unnamed_408
Genes (17): CALR, CASP3, CDC25C, CLEC12A, CTRB2, CYP2F1, HSPA6, ITGA3, NQO1, PLIN3, PLPP3, SAE1, TLR4, UCP2, XDH, XPO1, ZBTB18

Column: FSN3-13-e70239-s001.xlsx-2-Unnamed_409
Genes (16): ABHD4, AMY1B, ARL6, ASAP3, CCR5, FAAH2, FAM20B, HSPA4, MYO7A, NAA30, PRSS38, PRSS58, TDRD5, TFAP4, TPO, WARS2

Column: FSN3-13-e70239-s001.xlsx-2-Unnamed_410
Genes (17): AVIL, C5AR1, CAD, CASP6, CLCNKB, CORO7, CRLS1, CYP7A1, ELOVL2, GOLPH3, IFNB1, ITGA2, MRPL3, SERPINB9, TAAR8, TEAD4, ZFAND5

Column: FSN3-13-e70239-s001.xlsx-2-Unnamed_411
Genes (16): ADORA3, ADSS1, ATP6V1C1, BCL2L1, BCR, CD68, CYP27C1, EGF, GRM6, MMAA, PCK2, PIGG, PLSCR4, RMI1, RXFP3, ZDHHC14

Column: FSN3-13-e70239-s001.xlsx-2-Unnamed_412
Genes (17): ALG11, ARF6, ATP1B2, CD1E, CYP51A1, EIF2S1, LPA, MED11, MIDN, MT-ND6, PNPO, POLG2, PRLHR, PSMD14, SLC22A7, SYT9, VCP

Column: FSN3-13-e70239-s001.xlsx-2-Unnamed_413
Genes (16): ANO6, ATG2A, ATP5F1E, CALM2, CYP2C9, KPNA4, MASP2, NFIX, NTSR2, PGM5, PTS, RAB10, RNPEPL1, SLC6A7, TRIM72, UCKL1

Column: FSN3-13-e70239-s001.xlsx-2-Unnamed_414
Genes (17): AADACL3, APEX1, CSMD3, CTSD, FBXO11, JMJD7-PLA2G4B, KLK11, LYN, MAPK12, ODC1, OPN3, PCBP2, PSMA1, PSMD12, RAP1B, THBS2, XPOT

Column: FSN3-13-e70239-s001.xlsx-2-Unnamed_415
Genes (16): AGBL4, CALR, CDH26, CXCL2, FABP3, FMO3, FOXS1, GPSM3, HTR2B, PMS1, PRSS3, PTH, REM1, SEC22C, TASP1, TUBA1A

Column: FSN3-13-e70239-s001.xlsx-2-Unnamed_416
Genes (17): ACTL6A, CFH, CRYGD, DPYD, ESD, G6PD, HOXA1, HSDL2, LPA, MERTK, PARVB, PLAG1, RCC1, SDHD, SLC6A2, SYNCRIP, TUBB6

Column: FSN3-13-e70239-s001.xlsx-2-Unnamed_417
Genes (15): ANKRD12, ANPEP, APBA3, ARF4, EIF3I, EIF5A, GADL1, GATB, GRIK1, MYH1, OXCT2, PLIN2, PRR18, RXRA, SERPINC1

Column: FSN3-13-e70239-s001.xlsx-2-Unnamed_418
Genes (17): ABHD11, CDK1, DDI1, FKBP11, FRMPD4, GPR142, ISOC2, LMLN, MT-CYB, MTNR1A, POLQ, PRDX1, PTRH1, RPL7A, SPOUT1, TMPRSS3, ZNF649

Column: FSN3-13-e70239-s001.xlsx-2-Unnamed_419
Genes (17): ASIC3, CASP3, CELA1, CTSS, DHRS7B, EGLN1, ESD, FLT3, GLRA1, GUCY2F, HCAR3, LOX, PPP2CA, PTGDR, SIK2, TBXAS1, TRIB2

Column: FSN3-13-e70239-s001.xlsx-2-Unnamed_420
Genes (17): ASCL1, ATF6, CCL2, CNOT2, CYP2F1, DUSP10, HPRT1, ITGA2, KLRK1, LAD1, LCTL, MCHR1, MRC2, MYH7, PCSK7, PPIL3, SLC1A6

Column: FSN3-13-e70239-s001.xlsx-2-Unnamed_421
Genes (17): ADORA3, ADRA2A, ALDH7A1, DAB2, FKBP1B, GLIS2, GLYCTK, HACL2, HSD17B13, OSGIN2, PSMD12, PTH, PTPN6, RIT2, SDF4, SELE, TMPRSS12

Column: FSN3-13-e70239-s001.xlsx-2-Unnamed_422
Genes (17): BNC1, CBX6, CMTM7, COMT, CTNNB1, DHRS1, EDF1, F5, FASN, GSR, LPA, MPP4, NTRK1, PAX9, PRSS54, RPL18, SLC2A2

Column: FSN3-13-e70239-s001.xlsx-2-Unnamed_423
Genes (16): ABCA1, CHRM3, CLSPN, DNMT1, EDNRB, FKBP14, GABRA5, IFNG, LMLN, MAST2, MYH4, PSMD8, SMARCA5, TSLP, UTS2B, VWA3A

Column: FSN3-13-e70239-s001.xlsx-2-Unnamed_424
Genes (16): ABCF3, ATP5F1D, CERS4, CHD3, CR1L, E4F1, FANCG, FGFR3, FSHR, GREM2, IL7, MT-CYB, PAK1, PPIA, SPINK1, ZAP70

Column: FSN3-13-e70239-s001.xlsx-2-Unnamed_425
Genes (17): ACADS, ADORA2A, AOC3, CA5A, CDH15, CMPK2, CWC27, CYP2C9, GSAP, H2AB2, KCNAB3, MST1, NMNAT3, SDC4, SPATA20, STX19, TEC

Column: FSN3-13-e70239-s001.xlsx-2-Unnamed_426
Genes (17): AGO3, ALOX12B, ANGEL1, AXL, BMP7, GPD2, INHBA, KPNA7, LRP2, NLRP6, NR3C1, POTEF, PSMD14, SERHL2, SLC25A2, TTR, XYLT2

Column: FSN3-13-e70239-s001.xlsx-2-Unnamed_427
Genes (17): ABCA13, AVP, BCAT1, CTSK, EDNRB, GCAT, GMPPB, GZMK, HSPA6, KLHL9, MBTPS2, PRODH2, PRSS1, SCN1B, STAT3, TNFRSF10B, UPF3A

Column: FSN3-13-e70239-s001.xlsx-2-Unnamed_428
Genes (17): ADPRS, ANKRD23, CDK2, CFB, CLPS, DHX29, EXD2, GPX6, ISCA1, LEO1, LRP2, NEDD8, OPRPN, PSEN2, RAI14, TRIM23, TTR

Column: FSN3-13-e70239-s001.xlsx-2-Unnamed_429
Genes (17): AARS1, AZIN2, DHDH, F2, GNPAT, MT-CYB, NARS1, NCSTN, PSAT1, PSMA1, PSMC1, RAB12, RPL23A, SLC6A5, SPTLC3, VPS33A, WNK4

Column: FSN3-13-e70239-s001.xlsx-2-Unnamed_430
Genes (17): ABCD4, ABHD14A-ACY1, AIFM1, AKR1B10, CTU1, CYP2D6, DRD2, DUSP23, EEF2, FOXO4, GPR45, IMMP1L, PTH, PYGB, RLBP1, XYLT2, YEATS2

Column: FSN3-13-e70239-s001.xlsx-2-Unnamed_431
Genes (17): ADCY4, ADCY5, ADRB2, ALDH1A1, CNR2, CPSF4, CYB5R4, GPX4, HTR1E, KARS1, MRPL22, PCBP3, PLA2G10, SLC22A12, SPG21, TBXAS1, TXNDC8

Column: FSN3-13-e70239-s001.xlsx-2-Unnamed_432
Genes (17): ADH4, BHLHE40, CA5A, DUSP19, EHHADH, FOXF2, GPHN, H2AC17, IRS2, LAMA2, METTL21C, NDUFS6, NFKBIZ, PCDHB12, PEX1, VILL, ZFYVE19

Column: FSN3-13-e70239-s001.xlsx-2-Unnamed_433
Genes (17): ACTR3C, CCR9, COG2, COX10, CTSS, CYP4V2, EGR1, HLA-C, MED13, MEFV, MSH5, NME5, PGGHG, PSMA1, RAB11FIP5, SNIP1, ZNF688

Column: FSN3-13-e70239-s001.xlsx-2-Unnamed_434
Genes (15): AARS1, ARV1, COL7A1, CXCL10, DECR1, DPM2, GDE1, H2AC25, ODC1, POLI, RCCD1, SUCLG2, TECRL, TXN, ZNF223

Column: FSN3-13-e70239-s001.xlsx-2-Unnamed_435
Genes (16): ACOT2, BMP2, CDK5RAP1, CHORDC1, DUSP11, HPGDS, HTR6, MSH2, NR2F1, PAFAH2, PRSS1, SPATA2L, SST, TAS2R41, TLL2, TUBB4B

Column: FSN3-13-e70239-s001.xlsx-2-Unnamed_436
Genes (16): C4BPB, DHRS2, GZMB, HTRA1, LVRN, MAG, MASP1, MELTF, NPEPPS, PCSK9, PPP3CB, PRDM10, PSMD8, SLC2A5, STBD1, UGT2B10

Column: FSN3-13-e70239-s001.xlsx-2-Unnamed_437
Genes (15): CLU, CRISPLD1, FA2H, H1-5, MCHR1, MCL1, MED4, MMEL1, NR3C1, PCDHA7, PTGER3, PTGS2, RAB6B, SLC19A1, ZNF775

Column: FSN3-13-e70239-s001.xlsx-2-Unnamed_438
Genes (16): CRHR1, CSF1, CUBN, FOS, HOXA2, HTR2C, IL2RG, MAP2K2, PRSS1, PSMB7, PSMD4, RPL8, RSPO3, SDHA, STX2, TEK

Column: FSN3-13-e70239-s001.xlsx-2-Unnamed_439
Genes (16): AP1M2, ATP6V1C1, CTRC, GDPD3, GFM1, HERC5, IDH2, IL5, MYO10, OXSM, PM20D1, PRKCA, RPS6KA3, SPTLC2, TCF15, WNT9B

Column: FSN3-13-e70239-s001.xlsx-2-Unnamed_440
Genes (16): ACAD11, ACR, AK3, AS3MT, CDX2, EBF4, EP300, MRPL27, MSH5, NRP2, NUP35, SLCO1B1, TFAP2B, TXN, VMP1, WNT9B

Column: FSN3-13-e70239-s001.xlsx-2-Unnamed_441
Genes (16): ABCA13, ACOX2, ALG2, EPHA3, GFM1, GFUS, HGD, NHERF1, NR0B1, RBKS, SLC2A4, SLC7A5, SNAPC5, TMPRSS15, WDFY2, ZNF280A

Column: FSN3-13-e70239-s001.xlsx-2-Unnamed_442
Genes (16): CYP2D6, DLX4, FASLG, FOXE1, FTO, GABRG2, HAL, KLHL6, LIFR, MAPK3, PARD6A, POGLUT2, SFTPC, SLC38A10, TLR2, TRH

Column: FSN3-13-e70239-s001.xlsx-2-Unnamed_443
Genes (16): APOBEC3G, ARID2, BCL2L1, CORO6, EGFR, EIF2B3, FLOT2, HEXB, HOXB4, IFT46, JDP2, RET, SLC25A12, TJP2, TKFC, ZRANB3

Column: FSN3-13-e70239-s001.xlsx-2-Unnamed_444
Genes (15): BCHE, CDH2, CYP3A4, EEF2, GPR88, GZMB, IRS1, KCTD6, KRT71, MOK, MYO3A, PCSK1, STK11, TGFBI, ZNF34

Column: FSN3-13-e70239-s001.xlsx-2-Unnamed_445
Genes (16): ADCY2, CORIN, COX11, DECR2, GALP, GZMB, IKZF1, KLRF2, MACROH2A1, MYO1F, PKM, PLCB2, PRSS21, PTPN3, RBM22, UGDH

Column: FSN3-13-e70239-s001.xlsx-2-Unnamed_446
Genes (16): AKR1C2, CHD4, CHN1, DNAH8, DRD2, EBF1, ENGASE, ETV6, GNPDA2, H2AC17, HSFX1, JUN, MCHR2, PSMC1, SIPA1, TSLIG2

Column: FSN3-13-e70239-s001.xlsx-2-Unnamed_447
Genes (15): ABCE1, CDCA7L, COPG1, CSF1, CUL3, EBF2, FABP3, GPHN, KLK7, MRPL39, PRKN, RFPL4A, RGS10, RNPEP, TCEA1

Column: FSN3-13-e70239-s001.xlsx-2-Unnamed_448
Genes (16): ACOT4, ACY3, BDKRB1, BMP5, CCR9, CPA2, CYP7A1, EIF3C, FOS, KRTAP5-3, MAFF, PRSS48, RXRA, SEC24D, STK11, UROD

Column: FSN3-13-e70239-s001.xlsx-2-Unnamed_449
Genes (16): ADRB3, CORIN, CTSW, CYP4A22, DCLK1, DNAH8, ENTPD4, FEM1A, FH, GET4, LCK, NPY4R, PTGDR2, RDH10, RORA, TRIM73

Column: FSN3-13-e70239-s001.xlsx-2-Unnamed_450
Genes (15): CCN2, CELA2B, COL17A1, DUSP10, DYNC1H1, IL10, MED20, MGAT5B, MST1, OIP5, PEDS1-UBE2V1, PPP3CA, PRSS48, STK17B, ZBTB33

Column: FSN3-13-e70239-s001.xlsx-2-Unnamed_451
Genes (15): ACSM1, APC, CORIN, DLX1, KCNG1, MYH15, PPT1, RGS7, ROR1, SLC11A2, SLC7A14, TAAR6, TAS2R16, TKFC, TUBE1

Column: FSN3-13-e70239-s001.xlsx-2-Unnamed_452
Genes (14): CYP3A4, DNMT3B, FASN, HEMK2, HTRA3, HTT, KLF16, MYLK3, PDE5A, PEX6, PLBD2, PROC, PTGER3, ZDHHC2

Column: FSN3-13-e70239-s001.xlsx-2-Unnamed_453
Genes (12): BMP4, CETP, CTSL, FYN, GNB2, KRT18, MAPK6, NPY2R, PCDHGA1, SEC14L6, SST, ZDHHC21

Column: FSN3-13-e70239-s001.xlsx-2-Unnamed_454
Genes (12): ACO2, DNMT3A, EMP3, FBL, GNB4, GPR173, HACL2, HMGCR, JUN, MBL2, MELK, PCDHA10

Column: FSN3-13-e70239-s001.xlsx-2-Unnamed_455
Genes (13): AOX1, CELA2A, COMT, CYP7A1, FCER2, FLT1, GDAP2, GPX3, KCNAB2, LRBA, RHOA, STS, YKT6

Column: FSN3-13-e70239-s001.xlsx-2-Unnamed_456
Genes (13): ABCA3, ATF6B, DAO, FABP5, FADD, FADS1, FOXO6, H2AC7, NFIA, PAM16, RAB5A, UTS2R, ZBTB47

Column: FSN3-13-e70239-s001.xlsx-2-Unnamed_457
Genes (13): ADRA1B, DCK, GHRL, KALRN, LPA, NR3C1, NVL, PPID, PSMB6, RIPK2, SEMA4C, TAAR5, TAS2R3

Column: FSN3-13-e70239-s001.xlsx-2-Unnamed_458
Genes (13): ABCA7, ACTB, APAF1, HABP2, HTR1B, NUDT14, PPBP, REG1B, RPSA, SLC27A1, TNNI3, TRPV1, ZNF705B

Column: FSN3-13-e70239-s001.xlsx-2-Unnamed_459
Genes (13): CSK, DHCR7, FABP2, GLYCTK, HSPG2, L3MBTL2, NMUR2, PA2G4, PYGM, SERPINB4, SPOUT1, TP53, ZNF391

Column: FSN3-13-e70239-s001.xlsx-2-Unnamed_460
Genes (13): ABHD2, CDC42BPB, CNTLN, FITM2, GPR26, HDAC5, IFT57, MPO, PPT1, PRDM10, RAB28, RHOU, SPI1

Column: FSN3-13-e70239-s001.xlsx-2-Unnamed_461
Genes (13): ATP2A2, HENMT1, IRS2, NCOR1, NUDT12, PIGM, PTPN7, RAB42, RGS4, SLC15A2, UBA52, ZDHHC9, ZNF525

Column: FSN3-13-e70239-s001.xlsx-2-Unnamed_462
Genes (13): AMZ1, E2F3, KLK13, KTI12, LCLAT1, NOA1, NOB1, NR2F1, NTSR1, NUDT11, PPHLN1, PRPS1, STARD3

Column: FSN3-13-e70239-s001.xlsx-2-Unnamed_463
Genes (13): ASAH2, CARD8, CPA4, DNASE2, EEFSEC, H2AC14, JMJD7-PLA2G4B, MYH1, OXER1, PCK2, RIPK1, UFD1, UPK3A

Column: FSN3-13-e70239-s001.xlsx-2-Unnamed_464
Genes (13): AGFG1, ALDH1A3, ANKRD17, HTR4, IGDCC4, ISL2, MMP14, NF2, NPR2, RGR, SLC27A6, SSTR4, XPO5

Column: FSN3-13-e70239-s001.xlsx-2-Unnamed_465
Genes (13): ANK1, CXCR1, ENPP4, FA2H, HNF4G, KIT, PLK1, PPM1E, SLC1A2, SYT1, TPBG, VCAM1, ZAP70

Column: FSN3-13-e70239-s001.xlsx-2-Unnamed_466
Genes (13): CAD, CCND1, CCR2, CSMD3, EIF3I, FAHD2A, LDHA, LRRC47, MYO5C, NICOL1, PREP, TAS2R7, TUBB3

Column: FSN3-13-e70239-s001.xlsx-2-Unnamed_467
Genes (13): BOK, CRYZL1, CX3CL1, CYP2S1, FABP5, GLA, MALSU1, MATK, MCHR2, RAD9A, SLC6A2, VAT1, WNT9B

Column: FSN3-13-e70239-s001.xlsx-2-Unnamed_468
Genes (13): BMP8A, CHD2, CLOCK, COL6A6, DHFR, EPHA7, F5, GMPPB, MYO6, NEU4, POLR1H, PPP1R17, PRSS58

Column: FSN3-13-e70239-s001.xlsx-2-Unnamed_469
Genes (13): ALLC, CLEC11A, COMT, DMP1, FIG4, KAT2A, PDX1, SQOR, TARS3, TAS2R20, TFRC, TMPRSS5, TRIB2

Column: FSN3-13-e70239-s001.xlsx-2-Unnamed_470
Genes (13): BDKRB1, CA14, CDS1, CPA2, FARSB, KLK15, MAS1, NR1H4, NUP133, PCDH11X, PTH, SERPINE2, TSSK1B

Column: FSN3-13-e70239-s001.xlsx-2-Unnamed_471
Genes (12): ABCC4, ADRB3, ANKRD30A, DRD4, GPR148, IFNG, MAP3K7, MYH7B, NT5E, PAK3, REG1A, SOCS3

Column: FSN3-13-e70239-s001.xlsx-2-Unnamed_472
Genes (13): CHD2, CYP2S1, GLUL, KLK11, KLRK1, MAPK1, PSMA8, SLC5A7, TAP2, TRAPPC6A, TRIM25, WDFY2, ZNF526

Column: FSN3-13-e70239-s001.xlsx-2-Unnamed_473
Genes (13): ANXA7, CDO1, F10, GDPD4, GIP, HDAC7, IDI2, NPY2R, PLA2G2E, UHMK1, VSX2, XKR4, ZFP30

Column: FSN3-13-e70239-s001.xlsx-2-Unnamed_474
Genes (13): ACTA1, ADCY3, ATP2A3, CYP4A11, H2AC1, IRS1, LOC102724197, NFYB, PCDH19, PHF10, PRRX1, ZG16, ZNF280C

Column: FSN3-13-e70239-s001.xlsx-2-Unnamed_475
Genes (13): AIM2, CXCR5, GPC3, ITGA2, LDHA, LGALS4, MYO1G, NAALAD2, NR2C1, PRG2, STAT3, TMEM165, TNFSF13B

Column: FSN3-13-e70239-s001.xlsx-2-Unnamed_476
Genes (12): ABHD4, AGO2, ARL17A, GPCPD1, GPR135, GPR62, MBOAT4, MC4R, NMUR2, PRSS1, SIRT2, UBE2G2

Column: FSN3-13-e70239-s001.xlsx-2-Unnamed_477
Genes (13): AFG2B, BID, CD40LG, DYNC1LI1, GAL, GALNT4, GATA2, MTFMT, OPA1, PPCDC, RHBDD3, SKP1, STK11

Column: FSN3-13-e70239-s001.xlsx-2-Unnamed_478
Genes (13): APOF, BLMH, COG2, CSF3, CYP7B1, DHX9, GPR26, MARK2, PLA2G2C, PRSS3, SCARB2, SERPINF1, SULT2A1

Column: FSN3-13-e70239-s001.xlsx-2-Unnamed_479
Genes (13): FCN3, HDAC10, HMGCS1, MDM4, NFYA, PRSS12, RAF1, SLC1A5, SLC75A1, SPTLC1, TNFRSF1A, TRAM2, UCP1

Column: FSN3-13-e70239-s001.xlsx-2-Unnamed_480
Genes (13): ACTA1, CSF1R, CXCL10, DPYD, EEF1A2, ERCC6, GC, HMGCS2, HTR5A, ITK, PEBP1, PRKCG, SSTR4

Column: FSN3-13-e70239-s001.xlsx-2-Unnamed_481
Genes (13): CABP2, CCR2, CD33, CELA1, EXOSC7, HTR1A, KIF3C, LIG3, MACROH2A1, MOS, PLA2G4D, RDH13, RGS20

Column: FSN3-13-e70239-s001.xlsx-2-Unnamed_482
Genes (12): ACOT1, AGT, EPO, GSR, GZMB, JCHAIN, PHC3, PRDM8, PTGFR, RET, SERPINF1, TAS2R46

Column: FSN3-13-e70239-s001.xlsx-2-Unnamed_483
Genes (13): AKR1D1, CASP9, CD79A, CSF1R, GALC, HPGDS, LEP, MAPK15, MED30, NSMF, PLS3, POLQ, SDF2

Column: FSN3-13-e70239-s001.xlsx-2-Unnamed_484
Genes (13): ADI1, AKR1B1, ASXL1, ATP11B, AVP, C10orf90, DSTYK, FOXL2, GOT1, PHYH, RIPK4, RPL27A, TATDN3

Column: FSN3-13-e70239-s001.xlsx-2-Unnamed_485
Genes (13): ABCA1, AKR1C2, CYP3A5, GLUD1, KLK2, NR1H2, PGR, PKHD1, PRSS48, RDH16, SEPTIN11, SERPINB5, YWHAH

Column: FSN3-13-e70239-s001.xlsx-2-Unnamed_486
Genes (13): ALDH16A1, ATP5MC2, BCHE, CANX, CPT1A, ERBB3, KLF11, MAPT, MYH11, NMU, OSBPL10, PKM, TMEM168

Column: FSN3-13-e70239-s001.xlsx-2-Unnamed_487
Genes (13): ABCB11, C8G, CDK2, CFD, CORIN, MAG, PKN1, PRDX3, PSMD3, PTPRK, SLC16A10, TEK, ZNF585B

Column: FSN3-13-e70239-s001.xlsx-2-Unnamed_488
Genes (13): ACTL10, ADCY9, CLEC19A, CMPK2, FARP2, FLT1, GPR78, KCNK17, MST1, SCIN, THY1, TRIB1, YBX3

Column: FSN3-13-e70239-s001.xlsx-2-Unnamed_489
Genes (12): ARRDC2, BMP6, BSX, CXCL1, EBP, EIF2B3, FARSA, MYLK4, PEX11A, SETD1A, TAAR1, UROD

Column: FSN3-13-e70239-s001.xlsx-2-Unnamed_490
Genes (12): ATP8B2, BOLA2-SMG1P6, C3, CDC25C, GRM8, GZMK, KNG1, LIG1, LIMK2, PLS1, TLL2, TLR2

Column: FSN3-13-e70239-s001.xlsx-2-Unnamed_491
Genes (12): CARS2, CLEC4D, HIBCH, KL, KLK1, MCTS1, PGK1, POC1A, PRSS3, PSMB2, PSMD4, SLC27A1

Column: FSN3-13-e70239-s001.xlsx-2-Unnamed_492
Genes (12): ALG1, BRWD3, CFB, CYP46A1, DHX29, FABP2, GAPDH, HEPHL1, MLYCD, RDH11, SLC2A3, TGFBI

Column: FSN3-13-e70239-s001.xlsx-2-Unnamed_493
Genes (11): CDC42BPG, CXCR4, MIDN, MTNR1A, NTN3, OPN4, OSBPL11, PIKFYVE, PSMA5, TNS1, ZNF625

Column: FSN3-13-e70239-s001.xlsx-2-Unnamed_494
Genes (11): ADRA1B, EGFR, F2R, GALNS, HTR5A, KLRF2, NUP88, PDHX, PTGIR, REXO2, SPAM1

Column: FSN3-13-e70239-s001.xlsx-2-Unnamed_495
Genes (11): ACOT12, ALDH5A1, CALM1, FBXO11, FOXO1, MYO1H, PCSK1, PIWIL4, PYDC1, SLC6A9, UGGT1

Column: FSN3-13-e70239-s001.xlsx-2-Unnamed_496
Genes (11): APOH, ARF6, EFTUD2, GPR78, H3-3A, IL17A, IYD, LHX9, MAPK10, PACRG, TLR7

Column: FSN3-13-e70239-s001.xlsx-2-Unnamed_497
Genes (11): ACR, CCNB1, CNDP1, LCK, LTC4S, PVR, SERGEF, SPTLC3, TH, TPP2, TPR

Column: FSN3-13-e70239-s001.xlsx-2-Unnamed_498
Genes (11): DERA, DSG2, ETNK1, FGFR1, GPX4, HSD3B7, IAPP, INSR, INSRR, KLKB1, P2RY14

Column: FSN3-13-e70239-s001.xlsx-2-Unnamed_499
Genes (11): CD40LG, DPM2, GPD2, GSDME, H2AC17, LRP1B, MAP3K11, RRM1, SEC61A1, TMPRSS15, YEATS4

Column: FSN3-13-e70239-s001.xlsx-2-Unnamed_500
Genes (11): ACOT7, CASR, CLEC10A, COX10, ELAVL1, FLT3, GUCA2A, LRTOMT, PCSK5, XDH, ZNF425

Column: FSN3-13-e70239-s001.xlsx-2-Unnamed_501
Genes (11): CARD18, CXCL3, ERAP1, IDI1, PLA2G4B, POU6F2, PRKAA1, RCC1, SIRT1, TBL1X, TXNDC5

Column: FSN3-13-e70239-s001.xlsx-2-Unnamed_502
Genes (11): BAHD1, CRYZL1, GSK3A, IGF2, JAK1, PDP2, SLC11A2, SLC13A5, SLC1A1, TDG, TRH

Column: FSN3-13-e70239-s001.xlsx-2-Unnamed_503
Genes (11): ATF2, ATP5MC3, BARD1, CATSPER3, COA8, CPA3, GREM2, NUDT13, POLI, RPS7, SLC2A2

Column: FSN3-13-e70239-s001.xlsx-2-Unnamed_504
Genes (11): BCKDHB, BMP7, DRD3, FOXK2, HDGF, MAP3K15, NPR3, POU4F2, STYX, UTS2B, ZNF773
